Paper: PMC9669064
Gene lists read by software from the paper's tables and supplementary files (Rummagene). Names were converted to human gene symbols, whatever the organism studied; row order is not kept.

Column: Table_2.xlsx-Sheet1-mRNA
Caption: was calculated by the method of 2–ΔΔCt. Details of all primers were presented in **Supplementary File 2**  The primer sequence information of qPCR experiment  Click here for additional data file
Genes (20): PANX2, GABARAPL1, SAT1, ZFP36, LAMP2, ACSL4, TLR4, CREB5, ATG7, PROK2, KDM6B, PGD, STAT3, CAMKK2, PTEN, PTGS2, ALOX5, ACSL1, PRDX1, ULK1

Column: Table_4.xlsx-FRGs_in_GSE66360-Gene_symbol
Caption: GSE61144. There are 45 and 14 differentially expressed FRGs in these two datasets respectively (**Supplementary File 4**)  Ferroptosis-related genes in GSE66360 and GSE61144  Click here for additional data file
Genes (45): FBXW7, CHP1, PDK4, PTGS2, LAMP2, ATG7, KDM6B, EPAS1, MDM2, HMOX1, STAT3, ZFP36, FURIN, SAT1, VDR, CREB5, CDKN1A, CYBB, PGD, PANX2, LCN2, PLIN2, TNFAIP3, TGFBR1, ATF3, IL1B, TLR4, ACADSB, SOCS1, ACSL1, GJA1, FZD7, GABARAPL1, JUN, BACH1, CIRBP, PARP11, FTH1, METTL14, ATG3, PDSS2, DCAF7, PPARD, EGR1, SNCA

Column: Table_4.xlsx-FRGs_in_GSE61144-Gene_symbol
Genes (14): PRDX1, ACSL1, PGD, LAMP2, PANX2, CREB5, ULK1, ALOX5, GABARAPL1, CAMKK2, TLR4, ACSL4, PTEN, PROK2

Column: Table_1.xlsx-FRGs-Driver
Caption: 431 regulatory factors including drivers, suppressors and markers were downloaded from FerrDB V2 database (**Supplementary File 1**)  Ferroptosis-related genes in FerrDB V2  Click here for additional data file
Genes (236): CFL1, TOR2A, COX4I2, CGAS, SLC38A1, SMPD1, KDM5C, TBK1, ELOVL5, MAPK14, CCDC6, KEAP1, PIK3CA, RPL8, SMG9, LONP1, CYP4F8, IFNA5, PRKAA2, PIEZO1, MFN2, GABARAPL2, GJA1, KDM5A, SIRT1, GSTZ1, PRKCA, ATF3, CS, EGR1, IFNA14, TRIM21, IFNA8, ACSL4, KDM6B, ULK2, ACSF2, TNFAIP3, IL1B, PHKG2, IFNA17, PEX3, KLF2, IFNG, TLR4, BID, LIG3, BAP1, PEX12, AEBP2, SELENOI, USP11, FLT3, IFNA21, PGD, AQP5, CDKN2A, QSOX1, POM121L12, GLS2, GSK3B, SLC7A11, SNX4, NCOA4, PGRMC1, MTCH1, CTSB, CPEB1, OSBPL9, MIOX, ALOX15B, DCAF7, ALOXE3, HIF1A, DLD, HILPDA, KMT2D, TIMP1, SNCA, ZEB1, FAR1, ABCC1, HDDC3, MIB2, USP7, IDH1, CARS1, DPEP1, TTPA, SCP2, TP53, IFNA4, CHP1, LCE2C, BRPF1, NOX1, ATP5MC3, IFNA7, WIPI1, AQP8, GRIA3, DNAJB6, ATM, ACO1, ATG4D, SNX5, CDO1, MYB, MAP3K14, DUOX2, ANO6, AGPS, MIB1, BRD7, FADS1, WIPI2, SLC39A14, PTEN, AMN, ALOX5, MAPK9, TFR2, IDO1, GABARAPL1, HRAS, NR1D2, NOX4, MDM2, MAP3K11, MAPK1, PANX1, HMOX1, ATG3, IFNA10, KRAS, STING1, ALOX12, METTL14, PAQR3, YTHDC2, MAPK8, YY1AP1, CLTRN, ATG16L1, NOX5, ATG7, PTPN6, TIMM9, LGMN, SIRT3, FADS2, NRAS, LYRM1, MAPK3, CDCA3, TGFBR1, MYCN, FBXW7, POR, SLC25A28, ATG13, DPP4, LPIN1, CYB5R1, TFRC, NR1D1, SAT1, ACADSB, ADAM23, ULK1, PEX6, EMC2, SLC1A5, IREB2, MTDH, NOX3, AQP3, TGFB1, G6PD, CIRBP, GPAT4, ATF4, ALOX12B, DDR2, PEBP1, HMGB1, MDM4, ACVR1B, TRIM26, CYBB, SOCS1, CD82, AGPAT3, ATG5, MAP1LC3A, LIFR, IFNA13, ELAVL1, PEX2, IL6, GOT1, EGLN2, IFNA1, IFNA6, TSC1, DUOX1, LPCAT3, PEX10, SLC39A7, MMD, PHF21A, TAFAZZIN, BACH1, CYGB, ALOX15, PRKAA1, TF, WWTR1, FOXO4, VDAC2, CHAC1, EPAS1, INTS2, ACSL1, MICU1, YAP1, BECN1, EGFR, SMAD7, TRIM46, PPARG, SLC11A2, NDRG1, MLLT1, IFNA16, IFNA2

Column: Table_1.xlsx-FRGs-Suppressor
Genes (196): PLIN2, NCOA3, PARP9, HCAR1, SCD, TYRO3, CREB1, NFE2L2, KDM3B, ATF4, MARCHF5, CISD2, COPZ1, BCAT2, PPARA, FTH1, RB1, FZD7, ALDH3A2, CDC25A, SLC7A11, DECR1, JUN, PLA2G6, ASAH2, TP53, TMBIM4, HIF1A, MLST8, CAMKK2, BMAL1, PRKAA2, ENPP2, KDM4A, FANCD2, PRDX6, VCP, NT5DC2, SIAH2, MUC1, GOT1, NFS1, IL6, HSPA5, PPP1R13L, HMOX1, DHODH, PROK2, AKR1C2, BRDT, CP, PARP11, SENP1, ADAMTS13, P4HB, SLC16A1, AKR1C1, GPX4, TFAM, PANX2, PARP6, PARP1, KIF20A, SESN2, CD44, SREBF1, ABHD12, GDF15, FADS2, FURIN, TP63, PARP15, MPC1, GCH1, SOX2, RRM2, SIRT6, TXN, ECH1, PDSS2, PRDX1, LCN2, TFRC, PTPN18, CHMP6, RBMS1, MGST1, AKT1S1, RPTOR, GLRX5, MEF2C, USP35, FNDC5, FXN, HELLS, CHMP5, PROM2, SQSTM1, AKR1C3, NR5A2, TMSB4Y, PARP8, AIFM2, STK11, SIRT1, ENO3, PARP16, ADIPOQ, CHMP1A, HSPB1, PEDS1, PARP4, OTUB1, ISCU, CISD1, STAT3, NOS2, SLC40A1, HSF1, MTOR, MT1G, ZFP36, BRD4, TMSB4X, PARP14, PARP2, MS4A15, GALNT14, ACOT1, PPARD, KLHDC3, NF2, VDR, RICTOR, AR, BEX1, NR4A1, SRC, NQO1, RELA, CDKN1A, IDH2, MAPKAP1, PARK7, ATF2, SIRT3, TRIB2, BRD3, LAMP2, SUV39H1, SLC3A2, FTMT, FABP4, CREB3, NEDD4, ACSL3, PIR, TF, SRSF9, PML, PIK3CA, CISD3, CDH1, ABCC5, TFAP2A, GCLC, USP11, BRD2, PARP10, PRR5, SIRT2, DAZAP1, EZH2, FH, VDAC2, G6PD, RARRES2, CBS, ETV4, PDK4, CREB5, CAV1, SMPD1, TERT, ARF6, SREBF2, FGF21, MTF1, NEDD4L, CA9, PARP3, PARP12, AHCY, GSTM1, FTL, NUPR1

Column: Table_1.xlsx-FRGs-Marker
Genes (9): CHAC1, NFE2L2, TF, TFRC, GPX4, SLC40A1, FTH1, PTGS2, HSPB1

Column: Table_1.xlsx-FRGs-All_The_FRGs
Genes (415): NCOA4, FANCD2, PARP14, AR, GLRX5, METTL14, QSOX1, FXN, CDKN2A, DPEP1, ABHD12, DLD, PDSS2, IFNA6, MTCH1, PTGS2, ETV4, CBS, IFNG, SNX4, PEBP1, TYRO3, CS, P4HB, PPARA, GPAT4, MYCN, FNDC5, CTSB, HIF1A, TIMM9, PRDX1, MAP3K14, CGAS, PTEN, MICU1, RELA, IFNA1, PLA2G6, IDO1, TTPA, POR, KIF20A, SESN2, LCE2C, KLF2, RICTOR, LAMP2, ACOT1, CAV1, NOX1, SLC38A1, AQP8, PHKG2, GCH1, NT5DC2, MTF1, PEX2, CARS1, ATF3, DECR1, AKT1S1, FZD7, CHP1, NR1D1, PRDX6, GPX4, MS4A15, VCP, OSBPL9, NEDD4, BRD4, VDAC2, SIRT2, HSF1, PTPN18, BACH1, CISD1, NFS1, TRIM26, HCAR1, PPARD, PARP6, TRIM21, ATG7, TBK1, STING1, TAFAZZIN, PARP1, MIB1, CCDC6, NF2, ENPP2, TMSB4Y, NOX5, MEF2C, LONP1, SRC, NR4A1, GABARAPL2, STK11, SCD, MT1G, FLT3, PHF21A, JUN, AKR1C1, CFL1, USP35, STAT3, PIEZO1, CHAC1, TGFBR1, SOX2, IFNA5, SLC1A5, CYBB, LGMN, GALNT14, TXN, AGPS, RPTOR, CREB5, MAPK8, PEDS1, FTH1, IDH1, SUV39H1, AMN, AKR1C2, AKR1C3, IFNA21, CDH1, PDK4, RBMS1, HRAS, HMGB1, ELAVL1, BMAL1, ATF4, KDM4A, CDKN1A, PEX12, ATF2, NR1D2, SENP1, CHMP6, G6PD, ACO1, GSTZ1, KDM6B, EMC2, CREB3, TFAP2A, KLHDC3, PRKAA2, CDCA3, BAP1, KDM3B, SMG9, MDM4, CREB1, ACSL4, USP7, FURIN, FGF21, IL6, TIMP1, SELENOI, MLLT1, DPP4, PRKCA, AEBP2, MUC1, TP63, ZFP36, NQO1, YTHDC2, TFRC, LYRM1, HMOX1, MAP3K11, TLR4, ALOXE3, TNFAIP3, SOCS1, HELLS, NEDD4L, SLC39A14, NOX4, IFNA16, BRD2, PARP9, EGR1, ALOX12, BRPF1, LPIN1, ATM, BRD3, AHCY, CD82, ADAM23, MIB2, GOT1, ADIPOQ, PANX2, IFNA8, CHMP5, MARCHF5, MAPKAP1, WWTR1, TMSB4X, CAMKK2, SQSTM1, AQP3, ACADSB, SIRT6, SMAD7, PROK2, GSK3B, CDO1, ABCC5, ALOX12B, KDM5C, ELOVL5, ATG4D, ALDH3A2, PARP3, SIAH2, GLS2, ATG13, ATG3, DUOX2, MGST1, CIRBP, SLC3A2, TRIB2, PLIN2, CYB5R1, PTPN6, FH, FAR1, IFNA2, CYGB, DUOX1, ULK2, CA9, BRDT, ACVR1B, EPAS1, TMBIM4, RPL8, GSTM1, MDM2, CDC25A, AIFM2, TFAM, LPCAT3, IFNA4, PARP15, RB1, DHODH, ANO6, FTMT, HSPB1, PEX3, FTL, EGFR, FADS1, BCAT2, BEX1, SAT1, DAZAP1, PRR5, COX4I2, NOS2, AGPAT3, PARP8, IL1B, TOR2A, PRKAA1, KEAP1, ASAH2, SNCA, GABARAPL1, OTUB1, MAPK9, GRIA3, PIK3CA, SLC7A11, NDRG1, PARK7, GDF15, LCN2, SNX5, TF, SMPD1, PEX6, BECN1, PGRMC1, PARP4, TRIM46, SLC16A1, ENO3, HILPDA, PPARG, CPEB1, PARP11, TSC1, LIG3, COPZ1, CD44, SCP2, PANX1, SREBF1, IFNA13, TP53, ABCC1, HDDC3, NFE2L2, BID, FADS2, KRAS, CYP4F8, ALOX15, ALOX15B, VDR, FABP4, FBXW7, YAP1, IREB2, NUPR1, MYB, DCAF7, TFR2, MMD, RARRES2, SREBF2, ATG16L1, YY1AP1, SIRT1, NRAS, KDM5A, IDH2, ZEB1, PARP16, SLC39A7, SLC11A2, SLC40A1, HSPA5, IFNA17, CLTRN, NR5A2, KMT2D, ACSL1, IFNA7, POM121L12, WIPI1, USP11, MAPK14, CP, ISCU, PGD, ULK1, MTOR, INTS2, GCLC, MFN2, PARP10, LIFR, PML, ACSL3, MPC1, PIR, MAP1LC3A, TERT, MAPK1, TGFB1, SRSF9, PAQR3, MAPK3, SLC25A28, SIRT3, MIOX, ACSF2, ECH1, CISD3, NCOA3, CISD2, EGLN2, FOXO4, WIPI2, ADAMTS13, CHMP1A, MTDH, PARP2, EZH2, RRM2, MLST8, PARP12, GJA1, ALOX5, ATP5MC3, AQP5, BRD7, ATG5, PROM2, PEX10, ARF6, PPP1R13L, IFNA14, DDR2, NOX3, IFNA10, DNAJB6

Column: fcvm-09-993592.nxml--DEG
Caption: upregulated DEGs and the top 5 downregulated DEGs in each dataset are shown in **Table 2**  The top 5 upregulated DEGs and the top 5 downregulated DEGs in GSE66360 and GSE61144NR4A2MAFBS100A12CLEC7ACXCL2XISTTSIXCCR2LPAR5GIMAP8MMP9ARG1IL18R1IL1R2ORM1GZMKGZMAGZMHNKG7EOMES
Genes (18): NR4A2, IL18R1, GIMAP8, ARG1, LPAR5, CXCL2, IL1R2, ORM1, GZMK, CCR2, GZMA, NKG7, GZMH, EOMES, S100A12, CLEC7A, MMP9, MAFB

Column: Table_3.xlsx-GSE66360_up-Gene_symbol
Caption: in GSE66360. There were 468 DEGs, including 325 high-expressed, and 143 low-expressed, in GSE61144. **Supplementary File 3**  The detailed results of differential expression analysis  Click here for additional data file
Genes (655): SIK1, COL8A1, SPARCL1, FSTL1, ADIPOR1, NAP1L5, CSRNP1, CXCL2, KREMEN1, TNFAIP6, IFNGR1, TULP2, IL6ST, DUSP2, IFRD1, CCN2, LAMP2, SEC14L1, SLC8A1, ALDH1A1, TAB3, ICAM1, IGFBP7, MS4A6A, PFKFB3, MARCKS, SPTBN1, CXCL8, PRRG4, GAS7, ATG2A, PHLDA1, VEGFA, AOAH, ANKRD13C, CPVL, HCK, ZEB2, DUSP4, PADI2, BMX, TNFRSF21, FPR1, NAPG, CHI3L1, KCTD12, PHACTR1, DDX3Y, ZBTB10, ZNF703, CDA, DMXL2, RYBP, NBN, NFKBID, G0S2, ITLN1, CH25H, MYOF, PPP1R15A, S100A12, KCNJ15, ZNF267, S100A9, RAB32, SATB2, CLEC4A, MBOAT7, RNF175, SLC15A3, TNFAIP2, SERPINB8, OLR1, KYNU, CARD16, PANX2, FCGR3B, VNN1, BTG3, NFIL3, FCAR, RPS4Y1, PLBD1, PECAM1, GZMB, PPP1R16B, FBN2, FFAR2, STK17B, SPIDR, VNN2, SLC26A8, CD300LF, GZF1, MAFB, CSNK1A1, SMCHD1, CD93, MGP, ETS2, ASAH1, SLC49A4, RNF130, SFN, ORM1, IL22, LGALS2, SMAD1, SYAP1, TMEM176B, CENPU, THBD, CCRL2, PLXDC2, DICER1, ARAF, HNMT, CDADC1, HK3, RAB20, SNX9, TLN1, SIPA1L2, CSF2RA, RNF19A, CREB5, COTL1, H2BC21, SRSF5, KBTBD2, SERPINB1, CCL20, NFKBIA, GAB1, PTPN12, JUNB, ADGRE2, PI3, OSGIN2, ARHGEF7, NR4A2, ATF3, RASSF4, PLAU, ZFAND5, PLAUR, FOSB, PIM3, VCAN, KLF9, IRAK3, CCL4, GFOD1, BCL10, TUBB6, ARHGAP26, CLEC4E, ZBTB21, PDZD8, N4BP2L1, CREM, EGR1, PDK4, STAT3, SIRPB1, WLS, ABCC3, PROS1, RGS2, JMY, CDKN1A, MGAM, FCGR2C, FGD4, RAB8B, RNASE1, TANK, OSCAR, ETV3, PTPRG, SKAP2, CEBPB, BLTP3B, DEPP1, SLC25A37, EIF1AY, ID1, EPB41L3, CRISPLD2, JAG1, BACH1, NFKBIZ, TCF7L2, TNFAIP3, RBP7, CSNK1D, SLC22A4, CXCL3, DOCK4, LIN7A, SLC11A1, PTGIS, HCAR3, PTX3, APLP2, ZNF24, CEBPD, CXCR1, LPCAT2, NCF2, PELI2, ALDH2, COPA, CHST15, CYSTM1, U2AF1, COX4I1, TSPAN16, OSER1, BCL6, RPH3A, CFP, RNF144B, NR4A3, TPM3, CST3, ZFC3H1, SORT1, PNKD, HAL, CTSS, DUSP10, LAMB1, FCGRT, ANKRD22, IL1A, ABCA1, DDIT4, SAMSN1, CLEC4D, ADAMTS5, SDE2, ATXN1, KLF11, NPL, PLEK, HSPA6, AREG, CNTLN, SGK1, ELL2, IL13RA1, TSC22D2, TNS1, CXCR4, EMP1, ZNF697, DAPK2, QKI, PCDH17, SERPING1, TM6SF1, WTAP, DUSP6, LILRA1, SNN, CYRIA, BGN, ZFP36, FPR2, YBX3, LRRK2, MORF4L2, VPS8, FN1, SLC35F5, LMO2, SOX4, ADAM9, OPA1, KDM5D, MCEMP1, RNF103, RPL36A, EREG, TUBB2A, LYZ, TMCC3, RHOJ, MAFF, CYP4F3, SAT1, GPCPD1, AREL1, SEC22B, RNMT, TFPI, CD36, USP9Y, FGL2, EDN1, GJA1, CSF3R, SOCS1, CHP1, JDP2, RNASE2, ARRDC4, PILRA, RBM38, MANSC1, NDST1, TAGAP, MPP1, SGMS2, ENC1, AIF1, CRTAC1, FAM110B, SLC7A5, NUP98, FCER1G, PELI1, CPPED1, CCNL1, NFAM1, DGAT2, POSTN, IKZF5, P2RX1, SMPDL3A, CFLAR, LILRA5, GPR84, IER3, GLUL, LGALSL, SIGLEC5, ADM, SHTN1, ZNF385A, SYTL3, KDM7A, DDIT3, RASGRP4, MCTP1, IGSF6, SPI1, CD163, SPARC, SERPINB2, MEX3C, PTPRE, BST1, TRIB1, OGN, IL1RN, AMPD2, SLPI, KDM6B, LDLR, CD300LB, JMJD6, NOCT, SSH2, KCNJ2, IRF6, GNB4, ACP3, CD55, ABHD2, TP53BP2, ANPEP, SLC24A4, SRGN, ACSL1, RPS16, ARG1, ARHGEF40, TLE1, UBR4, RASGEF1B, DSC2, AXL, ERMN, FURIN, IL1R2, RAB31, RIT1, SERPINA1, SOCS3, SLC6A6, ATP8B4, COXFA4L3, EGR2, ISCA1, SLC31A2, C9orf72, LY96, TET2, GUCY1A1, RIN2, KLF10, CD83, SECTM1, RELT, SESN3, ARPIN, TIMP2, FOLR3, STEAP4, KIF20B, GAB2, VDR, MS4A4A, CXCL1, FCN1, CLMN, IL18, CYBRD1, CDC42, CD1D, EFEMP1, TP53INP2, GCA, SDC2, HES1, POLB, ZNF326, CXCR2, CAV2, TLR8, RLF, TFEC, TBC1D8, LILRA2, CXCL16, STAB1, PTGS1, PHF20, ASGR2, ZNF331, REPS2, KLF4, CPD, IDI1, GJB6, ITPRIP, JUN, ITGAM, TNFRSF10C, RHOB, MAP3K8, PIK3R1, S1PR3, SIRPB2, PGD, CALCRL, ADORA3, CLU, TNFSF13, EPAS1, MME, PDE4B, MNDA, SLC2A3, SNCA, MMP9, ADAMTS1, PTP4A1, LILRB2, ETF1, IER5, KIF1B, INSR, S100A8, UTY, TLR2, HIPK1, ARHGAP24, HAUS3, HMOX1, FAXDC2, CAVIN2, DNMBP, SCAF11, RILPL2, BEST1, PTAFR, MXD1, TBXAS1, PID1, IFIH1, GADD45A, LCN2, AOC3, CD33, NFKB2, EIF1, LILRB1, FOS, PDE4D, RGS1, STX11, MS4A7, FCGR2A, B3GNT5, NME8, ATG3, MSRB3, GASK1B, TYROBP, NUP58, CLEC12A, BCL2A1, CYP1B1, WIPF1, PHC2, ANXA3, PMAIP1, FOSL2, PLIN2, MEGF9, NAMPT, KLHL15, ARHGAP29, PIAS2, MPEG1, GNA15, HDGFL3, BTG1, BTBD19, RTN1, SLC12A6, TENT5C, AQP1, SCML1, RBM47, AQP9, CLEC1A, CLEC7A, LILRB3, EIF4G3, PPIF, FNIP1, OSM, ITSN1, IDS, QPCT, FGR, FCGR1A, LHFPL6, MT1E, SIRPA, ST3GAL6, LIF, MBOAT2, UBE2D3, SKIL, ADGRG3, IL1RAP, SLC7A7, VWF, PYGL, ADGRE3, KIF13A, NRG1, GABARAPL1, SLC43A2, SCARF1, ARL5B, S100P, SH3TC1, REL, C5AR1, TNF, IRS2, IL1B, ZFY, LTBP2, LYN, ALPL, ITPRID2, MAPK1IP1L, GLT1D1, MPHOSPH6, TLR4, CSTA, P2RY13, DCTN4, PTGS2, HIVEP1, PADI4, DAPK1, SULF2, LIMCH1, DUSP1, THBS1, NLRP3, ENTPD1, MAX, HTRA1, CFD, ATP6V0C, CACNA2D3, DOCK5, GADD45B, BCAT1, WDFY3, TREML4, PIGA, CSF2RB, MMP25, NRGN, CMTM2, LONRF1, LILRA3, SULF1, TMEM176A, IVNS1ABP, ZNF185, ABHD5, CD177, PPARD, GNA13, CREG1, TMTC1, CD14, TLE3, PNO1, GPX3, EGR3, EPC1, ITGAX, PLA2G7, DYSF, CYBB, CLEC12B, C11orf96, GRN, ATG7, CSF1R, CNOT6L, FBXW7, FTH1, HBEGF, LRG1, PRDM1, GABPB1, METRNL, OMD, PDGFC, MMRN2, CALD1, TREM1

Column: Table_3.xlsx-GSE66360_down-Gene_symbol
Genes (490): TMEM169, ZNF189, MCM9, FBXL4, DPY30, GTF2E1, ASF1A, KLHL36, UBASH3A, POP5, AMIGO1, EIF4E, INTS7, SATB1, PLA2G2C, CYB5A, NDUFAF7, HSD17B4, TRIP11, C10orf143, FAM217B, PRKACB, SPOP, LY9, ERGIC2, COG6, PURA, IFT38, ADRB2, INIP, GIN1, VKORC1L1, DYRK4, ZNF786, ME1, RUNX2, SOAT1, SEC62, ZFX, AGFG2, ZCCHC4, BMPR1A, TMEM107, ANKEF1, USP13, SEC23IP, TMEM273, ZSCAN2, SLC6A16, CBLL1, GIMAP6, CLOCK, GZMA, BTLA, BRD3OS, ZFAND4, ZNF573, TBC1D24, UMPS, ZNF585A, SBK1, EOMES, IL16, MBLAC2, SMYD4, ZNF253, BCDIN3D, PRPSAP2, TRMT13, GIMAP1, RIPOR2, GIMAP8, DET1, ZNF232, POLH, PITPNC1, PRSS35, TSEN2, GABBR1, CCR2, ZNF677, GPANK1, ELOVL4, SMKR1, PRAG1, FAM171A1, EPG5, GPR82, RAD54B, SLAMF1, NHLRC2, ZKSCAN7, TRIM27, RAB22A, PTPN9, SERPINI1, GBP4, RORC, TIPE2, ARL10, APPBP2, PATJ, NCR3, DIPK1A, MRPS31, RNF213, IL24, TOB2, SPON1, KCTD15, ATP10A, IKZF1, ZMYM6, ATP2B4, DPP8, VPS33A, APOBEC3G, POU6F1, HOPX, ZCCHC7, ARMC1, KLRG1, ZNF277, METTL14, TBC1D31, TMEM68, THEMIS, CLPX, DUSP7, DSEL, FBLN5, PWWP2A, TMOD2, PBRM1, POLR3A, UBE2L3, HPCAL4, EXOSC3, RBM6, ZNF248, ZBTB44, ZNF559, ODF2L, STN1, GCSAM, SRSF1, NDUFA8, HIGD1A, ZNF419, ZHX2, THYN1, PIN4, ZNF578, NMT2, ICMT, SLC16A10, PDE7A, ST8SIA4, PTCH1, ZNF148, ACAA2, PTGR3, C11orf24, SLC3A1, TMPRSS3, CFH, BCL2L13, OAS2, AFG2A, ZNF2, CRTAM, SHQ1, CREBL2, ZNF420, TBL2, TYW2, CNPY4, KBTBD7, CLIC5, ZNF302, ARV1, PRMT2, DRC2, SLAMF7, EEF1AKMT3, ZNF202, LSM11, SDR16C5, LAMA2, RECK, DCAF7, KDSR, HERC4, DAB1, NCALD, TRIM68, CEP78, NFYB, TSPAN5, MED8, ARL6, OMA1, NT5E, ITCH, PZP, SOX13, NEFL, ELP2, ZNF320, EPPK1, PPP4R3B, OSGEPL1, CSTF3, MEST, ERCC6L2, PGM2L1, ZNF780B, SIRPG, ETNK1, ZC3H14, TRAF3IP3, HPF1, PYGO2, CCDC127, GATAD2B, VPS41, DCLRE1C, PRRT3, GZMK, MSS51, SOS1, CEPT1, NUDCD3, CISH, WDCP, MCTS1, ADAM12, ZNF382, ZFP82, COPB2, ANKRD46, TRNAU1AP, CA5B, SLC35B3, RBL1, GIMAP4, CAMK1, MLLT10, CHIC1, GMEB1, GTF2H5, PREPL, CYP2E1, NUP43, IRAK2, CASP8AP2, PTPN13, RSPH3, SCYL3, MGAT2, NUP42, GTF2H1, ZNF260, RTP4, VPS72, TOMM5, METTL13, YME1L1, CCR5, ZNF652, TIA1, GLG1, CR2, TMEM200A, AQR, IKZF3, MESD, VPS45, ACKR3, HSD11B1, TP53RK, COLQ, SLAIN2, RNASEL, BCL2, CRLS1, PCMT1, SLC30A4, EFCAB7, KLHL6, IL23R, C14orf119, RIGI, ARFIP1, COA3, ZSCAN32, ACADSB, DNASE1, IKBIP, LEO1, LYRM7, LIMA1, PAQR8, GEMIN6, TRIM56, GEMIN8, ZNF792, SCD5, ST6GAL1, INPP4A, NAPEPLD, LBH, TAMM41, POLR1B, ICAM2, RBM8A, ZBTB37, NSG1, LIN52, AMIGO2, CD200R1, HMG20A, AGPAT5, RBM12B, CHD6, BPNT1, CETN3, KIAA0040, LRCH3, BTN3A2, MRPS30, ZNF785, SYNRG, ZBTB3, MTNAP1, LCLAT1, ZSCAN12, NHSL2, SFXN2, CD2, ZNF404, DLG3, MARS2, AGO3, TMEM60, DFFB, CAMTA1, ZNF780A, ABCD2, GEMIN5, RLN1, PLA2G12A, MINPP1, CLEC2D, THAP2, SLC7A6OS, SP4, RNF14, KBTBD3, MDFIC, ATG4C, ZNF234, DOCK9, SSPN, PARP11, ZKSCAN3, FANCF, ZFP3, TRNT1, LTB, LRIG2, ZNF141, IL27RA, MID1, TMEM63A, PRDM2, ATAD1, EMSY, TGFBR1, PAK3, ZNF140, DFFA, SLFN5, VPS37A, FRA10AC1, TMEM204, BET1, ZNF226, RNASEH2B, PTGDR, ORC2, FAM220A, ZNF623, LPAR3, SETX, ATPAF1, TET1, SNAPC5, ZNF397, GPALPP1, NRIP1, ACSL6, GLS, MRPL35, TTC16, RNF144A, HNRNPR, GIMAP7, KMT5B, IGIP, KLHL7, GMPS, NUDT7, THNSL1, C9orf85, TRMT1L, FZD7, NTPCR, ZNF550, COX11, CBR4, TRIM13, ITGA4, GBP3, IRF2, SMARCAD1, CNIH4, PTPN4, TYSND1, ZNF721, IFT54, CIRBP, UQCC1, PSMA5, TOP6BL, RPL31, C1GALT1C1, ENOSF1, B3GALT2, ST3GAL5, USP9X, CEP104, MICOS10, ZNF264, TRAF5, ABHD18, TDRKH, LPAR5, ZNF606, OPTN, NOG, ZNF544, ZNF616, AKT3, MRPL47, NIF3L1, UST, CCNG2, NIPAL3, TADA2A, TTC39B, ZNF91, ST8SIA1, MRPL42, ABCB1, DENND2D, GDPD3, BBS9, ALDH5A1, SAMD3, BKGD, CHM, G3BP1, CBX5, DRC9, TPBG, MDM2, FUNDC1, VSIG1, NBDY, PRR5L, ZNF30, ISM1, ORMDL2, PHAX, NFATC3, RPAP2, SPIN3, NAA25, PDSS2

Column: Table_3.xlsx-GSE61144_up-Gene_Symbol
Genes (308): SLC6A6, SLC2A3, FPR2, RGL4, MSL3, GABARAPL1, SLC49A4, CTBS, CAMKK2, DAPK2, APMAP, REPS2, TLR5, PPP4R1, PISD, CDK5R1, SIPA1L2, SDCBP, ROPN1L, ADGRE3, OSBPL2, HSDL2, BTNL3, CLEC4D, WLS, ARG1, KIAA0319L, SAP30, MSRB2, FRAT2, DYSF, MCEMP1, BAZ2B, SLC22A4, ALOX5, RNF24, PLPPR2, SIRPB1, SLC9A8, GCA, TNFAIP6, MMP25, MTHFS, ADAM19, CXCL16, TRIB1, RESF1, OSCAR, MOSPD2, KLF6, GK, CREB5, P2RX1, TMCC3, TMEM120A, AQP9, FUT7, BAZ1A, PYGL, CXCR2, BCL6, LILRA2, MME, FRAT1, CMTM2, PACSIN2, CDA, ABHD2, NOD2, ECHDC3, NLRX1, SORL1, NADK, BCL3, LRP10, PFKFB3, RFLNB, RUBCNL, LILRB3, NCF4, DOCK5, TLR4, DPEP3, ZNF281, MPZL1, CEACAM4, DENND3, H2BC5, SLC16A3, PFKFB2, IL13RA1, TPST1, DUSP1, SH3BP5L, MYO1F, IL18R1, ITPRIP, NFIL3, QTGAL, DNTTIP1, CEP19, RNF144B, NTNG2, CFLAR, CKAP4, ADGRG3, MTARC1, PRKDC, BEST1, HMGB2, SLC11A1, ZNF438, RGS2, STK17B, ERGIC1, CAMP, MANSC1, S100A12, MAST3, SMAP2, ARID3A, SKAP2, IL1RN, B4GALT5, PILRA, HECW2, IFRD1, IL1R2, DHX34, PLXDC2, CA4, NIBAN1, ACOX1, CEACAM8, PROK2, KCNJ15, TBC1D14, SLA, MXD1, SIGLEC5, CYP4F3, STX3, MTMR3, ADM, ST3GAL4, CR1, OPLAH, NCF2, C1RL, SLC45A4, ARHGAP19, TNFSF13B, BMX, FCGR2A, SIPA1L1, FPR1, ADORA3, F5, LRG1, CD55, ZBTB16, EXTL3, PCNX1, NAMPT, CLEC4E, FAM53C, LAMP2, BASP1, PELI1, KLHL21, VNN2, CLEC7A, MKNK1, TLE3, TM6SF1, ENTPD1, TMX4, PGLYRP1, MGRN1, TLR2, TGM3, LPAR2, IFNAR1, ITGAM, SLC31A2, UBALD2, IL17RA, IL18RAP, RNASE6, CSF2RA, GPAT3, RRAGD, ANXA3, S100A8, EIF2AK2, LY96, PLAUR, LILRA5, IRAK3, RNF130, ULK1, PADI4, ZDHHC18, VMP1, ST6GALNAC2, CD93, FBXL13, H2AC20, IGF2R, NLRP12, RNF149, CRISPLD2, VASP, NDEL1, KBTBD7, SEMA4A, ATG16L2, S100A9, HSPA6, CSRNP1, ELAPOR1, ANPEP, MSRB1, TLR8, NBEAL2, QPCT, MMP9, PFKFB4, RBP7, SYTL3, ALPL, PSTPIP2, ADCY4, PREX1, RTN3, PTEN, BST1, GPR160, ACTN1, TREM1, NRBF2, VNN1, KLHL2, ACSL1, IRS2, PANX2, IVNS1ABP, MGAM, TSEN34, ZNF467, MAN2A2, TREML2, CYB5R4, FKBP5, AIM2, MBD6, CHSY1, S100A11, CPD, RAB24, CEBPB, ALOX5AP, USP10, SBNO2, SRPK1, IRAG1, PGD, SULF2, KIF1B, TCN1, CYSTM1, CSNK1D, DHRS9, ABCG1, CEACAM3, KLHL8, KCNJ2, RASSF2, SAMSN1, STXBP5, GAB2, CHST15, E2F3, RALB, PDLIM7, MAP3K2, MAP4K4, MTX1, ABTB1, XPO6, CSF3R, BPI, ORM1, MBOAT7, LTB4R, ACSL4, CEBPD, H2AC18, NARF, SVIL, PHC2, IFITM2, ABHD5, TUBA4A, SPI1, NQO2, MXD3, OSM

Column: Table_3.xlsx-GSE61144_down-Gene_symbol
Genes (140): ZNF428, HLA-DMB, CLC, FCER1A, CX3CR1, RPL36, RPS4X, ITK, ADGRG1, GIMAP7, UCP2, ICAM2, RPL13A, HLA-DMA, FCMR, IL32, SH2D1A, ADGRG5, HLA-DRA, RPL13, GZMA, PLAAT4, CTSW, EVL, SBK1, CRIP1, RRAS, PRDX1, LIPA, ITGB7, COX7C, ARHGEF3, IMP3, BOLA2, PRKCH, C12orf57, PLEKHF1, ADA, PTPN4, KLRD1, CD6, NSA2, HCST, DNMT1, CDC25B, CD8A, GZMM, LGALS2, CD247, CCL5, GIMAP5, RFTN1, RPL18, NPM1, TARP, IL2RB, CCL4L1, PPP2R2B, RALGDS, OCIAD2, CD74, TGFBR3, STMN3, SNRPD2, KLRG1, TLE5, GNLY, CD96, ZAP70, ETS1, DDB1, LAG3, KLRB1, RPL4, RPLP0, SNU13, ATP5MC2, RPL35, CD160, BCL11B, ESYT1, GZMK, MAP4K1, CD2, MS4A7, PTPRCAP, CD7, CD3G, GSTP1, PRF1, HSPE1, HINT1, SKAP1, STARD7, PAXX, EOMES, FCRL3, TMED3, VAMP8, EEF1B2, HLA-DQA1, DOCK10, PSME2, LFNG, NKG7, NCR3, CUTA, STAT4, AHNAK, ST6GAL1, ITGA2B, TNFRSF25, PRICKLE4, SPOCK2, URI1, NDUFB2, NDUFS8, SSR4, PIEZO1, FASN, GPR183, CD81, PLAC8, EZR, ITGB1, RGCC, SND1, CSF1R, RUNX3, NME2, ZNF683, KLF12, SOD1, KLRK1, PCED1B, SAMD3, IL7R, HLA-DRB4, HLA-DPA1, GZMH
